Gene lists read by software from the paper's tables and supplementary files (Rummagene). Names were converted to human gene symbols, whatever the organism studied; row order is not kept.

Genes (8): OTOF SLC26A4 GJB2 MYO15A MYO7A TMPRSS3 CLDN14 TMC1
Column: v1.xml-Table_3-Gene_Locus

Paper: PMC5365349
